Paper: PMC11328654
Source: Rummagene, which extracts columns of genes from supplementary tables. Genes are given as human symbols even where the study used another organism, and not in the table's order.

Column: jitc-14-6-s002.docx-5-Gene
Genes (24): ATM, BRAF, CCND1, CDK4, CDKN2A, CDKN2B, ERBB3, FGFR1, KIT, KRAS, MCL1, MDM2, MET, MYC, NF1, NOTCH2, NRAS, NSD1, PTEN, PTK2, SDHD, TERT, TP53, VEGFA
